Paper: PMC4876328
Source: Rummagene, which extracts columns of genes from supplementary tables. Genes are given as human symbols even where the study used another organism, and not in the table's order.

Column: srep26345-s5.xls-Sheet1-GeneName
Caption: Supplementary Table 5
Genes (74): SLAMF8 TFPI2 TNFRSF10D GBP1 GAPDH ANKH ISG20 HLA-DQA1 HLA-DOA TNFSF13B PLSCR1 GBP5 GBP4 TGFB1 SAA1 CASP1 SAMD9L KCTD14 CFB STAT3 SAA2 STAT5A BATF2 ACTB TLR3 LAG3 OAS2 IFIT3 OAS1 HLA-DQB1 IFITM1 IFI6 STAT6 HLA-A FOXS1 HLA-B TNFSF10 STAT1 TLR2 MX1 HLA-DQA2 IFI44 USP18 HLA-DPA1 IRAG1 GLS THBS2 TRIM14 CARD16 SOD2 SLC14A1 HLA-G MX2 OASL MMP3 HLA-C HLA-DMB HLA-DRB5 TLR4 HPRT1 IFI44L ITK HLA-F IFIT1 STAT4 HLA-DRA STAT2 PLA1A CMKLR1 RPL27A GBP2 OAS3 TGFA LMOD1

Column: srep26345-s1.xls-Sheet1-GeneName
Caption: Supplementary Table 1
Genes (297): IFITM1 CXCR3 IL7 VEGFC CDC42EP4 CNN1 BCL2L11 CEACAM1 IL17C ATF1 CXCL11 IFIH1 ZNF365 HLA-DQB1 OSMR IL15 TNFRSF25 CCL5 BIRC2 IL17D CCL2 TRIM38 MARCKSL1 HSPB1 IL24 IFI44 RIPK2 CASP1 RSAD2 RELB PLAAT4 TNFRSF11B CISH RTP4 IL21R AHR SNAI1 CD83 GSDMD MX2 TNFAIP2 TM4SF1 PSEN1 UGCG HLA-F IL6 TNFRSF18 IL4R PIM3 DDIT3 IL12A PML SMTN ICAM1 SEC22B NOD2 BID PSMB10 C3 MMP11 DUSP5 CCK ADAMTS4 CSF1 EIF4B TRAF2 IL1RN RND3 RIPK1 HERC6 NFKBIA ACHE BACE1 ERAP2 TRAF3 ADM TNFRSF1B IDO1 APOE STAT1 SP100 CCL20 CD46 MAPK13 JAK2 PSME2 SAA1 IFI27 BST2 HLA-G FAS WNT5A CDC42 IRF9 IFNGR1 TYMP PTGS2 IFI44L OASL PLSCR1 APP HLA-C JAK3 MUC1 CXCL2 TNFRSF6B PRSS23 TGFA IRF2 TLR3 SLC15A3 MYD88 ATF3 IL32 EFNA1 OSCAR SOD2 MVP LTBP2 PDE4B TLR2 RGS20 LY96 PTX3 RELA FGF2 MX1 ZC3HAV1 PDE4A CXCL3 SREBF1 ITGB2 TAP2 MYC LGALS9 SERPINB8 NFE2L3 TAPBP ISG20 FASN CCRL2 CASP7 CEBPB TGM1 BIRC3 STAT4 IFI6 PELI1 IL7R EDN1 TP53I3 PDE4D POLR2F OGG1 CASP8 DEK RPS13 NLRC5 SERPINB1 IGFBP2 S100A10 TIMP3 CD47 SCO2 IKBKB IFIT3 HLA-DRB4 MAFF FADD TNFSF10 NPM3 USP6NL TUB DPP4 FPR2 MAP3K5 HLA-B GCH1 CXCL16 IRF7 RPL23A NFKBIE PTPN12 TGFB1 G0S2 SQSTM1 CXCL10 TAP1 LAMB3 WTAP TNFRSF10B EBI3 MMP3 FST USP18 BTG3 RIGI LSS THBS1 GPD2 LRIG1 INS TRAF4 OAS2 P2RX7 STAT2 VCAM1 CTSS IL1B IKBKE TNFRSF12A A4GALT PLA2G5 B2M BCL3 PXN ATP2B1 LARGE1 ANXA2 PSMB8 BTG2 CD274 TRADD YLPM1 KIF3C ISG15 PMAIP1 PRDX2 NINJ1 EHD1 TXN IGF2 VEGFA ZNF267 OAS3 IL18BP TRIB2 GBP1 KLF6 SMARCB1 BAX ROMO1 TNFSF13B TICAM1 AIM2 APOL6 EIF4G1 NFKBIZ CD40 TRIM22 PPP1R15A UBD KYNU PLAAT3 TRAF1 NAMPT GADD45A COL16A1 NCK1 SLC2A11 GBP2 TDRD7 CYP27A1 HNRNPA1 CXCL1 MMP13 NFKB1 CXCL9 CASP10 SOAT1 NR3C1 SAT1 EIF2AK2 IRAK2 IFNAR2 CCN4 CFB HRK STAT6 IFIT5 GSTM2 LAMC2 RFX5 TNFAIP3 MMD CCR7 IRF1 PSMB9 CFLAR OAS1 BTN3A1 SAMD9 F2RL1 CD44 HLA-A FGFR2 P2RY6

Column: srep26345-s3.xls-IFN_gene_311_gene_list_10-5-15-GeneName; srep26345-s2.xls-TNF_311_gene_list-GeneName; srep26345-s2.xls-Sheet1-GeneName
Caption: Supplementary Table 3
Genes (300): FAS P2RY6 UBD USP18 TLR3 VEGFA RIPK1 PTX3 OSCAR AHR TIMP3 CNN1 TNFAIP2 PSME2 CSF1 CASP7 RGS20 ROMO1 OSMR MAPK13 GSTM2 MMD TRAF2 HLA-B MX1 GSDMD GBP1 EFNA1 CASP8 IL17D TAP1 OAS3 ZNF267 ERAP2 HLA-DRB4 C3 NR3C1 STAT1 ADAMTS4 RPS13 HRK S100A10 ZC3HAV1 TNFRSF6B YLPM1 A4GALT CCK PSEN1 LAMB3 TNFSF10 SLC2A11 STAT2 JAK3 BIRC3 IFI27 MAFF AIM2 DDIT3 TGFB1 BST2 IFIT3 CEACAM1 HLA-G CFB ITGB2 DUSP5 TRADD PML EIF4G1 ATF3 BTN3A1 SERPINB8 CXCR3 SREBF1 PLA2G5 PSMB8 PDE4B MYC SNAI1 LGALS9 CYP27A1 TRIM22 SERPINB2 CEBPB EHD1 SEC22B NFKBIZ FGF2 NFE2L3 IRF1 EDN1 ADM THBS1 TNFRSF10B MAP3K5 ISG15 IL1B TP53I3 APOE HNRNPA1 HSPB1 DPP4 SAA1 CD274 SMTN ZNF365 IL4R GADD45A IRAK2 BTG2 IL15 SOD2 TRAF4 TAPBP EBI3 CCL20 PMAIP1 APP PRSS23 NAMPT TLR2 IFIT1 PTGS2 IGFBP2 IFNAR2 CD83 LSS FASN IRF9 ATP2B1 POLR2F IFI44L MMP3 IDO1 RSAD2 SOAT1 OAS1 TICAM1 CXCL9 TDRD7 P2RX7 SERPINB1 CCR7 SAMD9 CTSS HERC6 GBP2 NFKBIA IL1RN UGCG TRAF1 IGF2 LAMC2 SP100 IFITM1 NCK1 HLA-F TGFA JAK2 WNT5A MX2 SMARCB1 CXCL11 HLA-C STAT4 TGM1 CXCL1 IL17C IRF2 KLF6 BACE1 NFKBIE PSMB9 PDE4D IL24 RPL23A TNFRSF12A PXN ACHE MVP OASL TRIB2 BID IL18BP SLC15A3 RELA SCO2 VEGFC COL16A1 CDC42EP4 VCAM1 CXCL10 RFX5 IFIT5 TM4SF1 IL7 KIF3C MYD88 NLRC5 TNFAIP3 GPD2 BCL3 ATF1 MMP11 IFNGR1 APOL6 BIRC2 F2RL1 BTG3 BCL2L11 CD46 PTPN12 NFKB1 CD47 NINJ1 TXN IL32 STAT6 LARGE1 LRIG1 IKBKE CISH PLAAT3 CD44 CCL2 PSMB10 TNFSF13B IRF7 FST CDC42 MUC1 FADD PIM3 CFLAR OGG1 PDE4A CD40 IL21R TNFRSF11B IL12A HLA-A INS ANXA2 HLA-DQB1 PPP1R15A NPM3 NFKB2 PRDX2 LTBP2 SAT1 PLAAT4 RND3 IFI44 USP6NL G0S2 RELB TAP2 OAS2 LY96 FGFR2 CCN4 MMP13 IFI6 PELI1 DEK MARCKSL1 TRAF3 CASP10 TRIM38 PLSCR1 CASP1 SQSTM1 RIPK2 B2M CXCL16 NOD2 IL6 CCL5 KYNU EIF2AK2 RTP4 TUB CXCL3 CCRL2 TYMP ICAM1 WTAP GCH1 RIGI IL7R EIF4B FPR2 BAX IKBKB CXCL2 IFIH1 TNFRSF25 ISG20 TNFRSF18 TNFRSF1B

Column: srep26345.nxml--Factor
Caption: these genes was greater in IFN-γ + TNF-α MSC samples than the control group (**Table 2**)  T-cell inflamed tumor microenvironment factors expressed by stimulated MSCsTNF-α–Stimulated MSCsCCL2CCL3CCL4CCL5CXCL9CXCL10CXCL11CCR5CXCR3STAT-1IRF-1T-BETGZMGNLYIDOPD-L1 (CD274)FoxP3IL12IL15HLA-G
Genes (14): CXCL10 CCL2 CXCL9 CCL3 IRF1 IL15 CXCR3 CXCL11 IDO1 CCL5 CCR5 CCL4 GNLY HLA-G

Column: srep26345-s4.xls-Sheet1-GeneName
Caption: Supplementary Table 4
Genes (93): IL15 CXCL10 ICAM2 CXCL8 IL18BP IL18R1 BIRC3 LGALS8 HPRT1 CCL2 CD74 ASCL2 CD38 TNFSF10 LGALS3BP CD72 GAPDH IL7R CXCL1 CXCL5 IDO1 IL7 LGALS9C IDO2 CD82 CCR10 B2M ICAM1 CXCL2 CD83 CD47 CCL4 IL17C CXCL11 IL12A IL23A IL15RA IL4R CD5L IRF9 IL6ST CXCL9 CXCL6 MMP13 LGALS14 APOL6 IL24 IL4I1 CXCR3 ICAM4 CCRL2 AHR IL1RN CCL3 IFIT2 IRF1 CSF1 CCR1 CMPK2 CCL20 CD68 CD70 LGALS9 CD163L1 CCL5 IL18RAP CCR7 IL3RA IRF7 CCL8 ACTB IL20RB CXCL16 RSAD2 CXCL3 AIM2 IL10RA CD46 IL22RA1 PLAAT2 CD274 CD7 RTP4 IL1B IL34 IL32 UBD IL6 APOL3 CCL7 IRF2 CD40 IFIH1
